Source: Rummagene, which extracts columns of genes from supplementary tables. Genes are given as human symbols even where the study used another organism, and not in the table's order.

Genes (18): PLIN3 FABP3 FASN ACSS2 GPAT4 PLIN1 PNPLA2 SREBF1 LIPE DGAT1 PLIN2 CPT1A LPL ACSL1 UXT CIDEB DGAT2 ACOX1
Column: ab-24-0584.nxml-Table_1-Gene

Paper: PMC12062806
